Paper: PMC12745507
Source: Rummagene, which extracts columns of genes from supplementary tables. Genes are given as human symbols even where the study used another organism, and not in the table's order.

Column: TBED-2025-4010309.nxml-Table_1-Marker
Genes (5): CD4, CD44, CD8A, CR2, SELL
